Paper: PMC7966720
Source: Rummagene, which extracts columns of genes from supplementary tables. Genes are given as human symbols even where the study used another organism, and not in the table's order.

Column: fgene-12-580390.nxml--GeneSymbol
Caption: two (6.06%) were upregulated and the other 31 (93.94%) were downregulated in ESCC patients (**Table 2**)  Differentially expressed circRNAs in the plasma of ESCC patientsGNL3BAXRPL13BRF2CHD9GAS2BCAR3CALRMFN2SNX29ADAM22SHROOM2ZFP57GPATCH1UCP2IQCKCCSER2GATSL1UBA6-AS1CSNK1G1PFKPDYSFIFNLR1TRIM28MED1WDR27SUSD1C1orf198CHCHD10RNF213ITGB2ST3GAL3PTPRG
Genes (32): ADAM22 BAX BCAR3 BRF2 C1orf198 CALR CASTOR2 CCSER2 CHCHD10 CHD9 CSNK1G1 DYSF GAS2 GNL3 GPATCH1 IFNLR1 IQCK ITGB2 MED1 MFN2 PFKP PTPRG RNF213 RPL13 SHROOM2 SNX29 ST3GAL3 SUSD1 TRIM28 UCP2 WDR27 ZFP57
